Paper: PMC6598372
Source: Rummagene, which extracts columns of genes from supplementary tables. Genes are given as human symbols even where the study used another organism, and not in the table's order.

Column: 40164_2019_137_MOESM1_ESM.docx-0-Gene_Symbol
Caption: Marker assays were validated and urine DNAs were analyzed as described [**1**]  Additional file 1. List of CpG islands, their sequences and a list of primers and probes used to assay their methylation
Genes (10): RASSF1, FRZB, GPR62, HOXD4, TAMALIN, SLC16A5, HOXD3, NPFFR1, HOXD8, KLK10
